Paper: PMC10183153
Source: Rummagene, which extracts columns of genes from supplementary tables. Genes are given as human symbols even where the study used another organism, and not in the table's order.

Column: v1.xml-Table_2-Gene
Genes (22): CABIN1, CARD11, CD274, CREBBP, FAS, GPR34, KLHL6, KMT2D, MAP3K14, NCOR2, NFKBIA, NOTCH1, NOTCH2, PIM1, POT1, RHOA, SLAMF1, SPEN, TBL1XR1, TET2, TNFAIP3, TNFRSF14
